Paper: PMC4897721
Source: Rummagene, which extracts columns of genes from supplementary tables. Genes are given as human symbols even where the study used another organism, and not in the table's order.

Column: PPAR2016-7175067.nxml--Unnamed_0
Caption: able to mildly modulate Wnt signaling pathway in 3 out of 6 GSC lines (**Table 2**)  Fold regulation and trend of the expression variations of 7 Wnt pathway-focused genes in response to Pio treatmentWNT1FZD4CTNNB1TCF7MYCEP300CREBBP
Genes (7): FZD4, EP300, MYC, CREBBP, CTNNB1, WNT1, TCF7
